Paper: PMC9804820
Gene lists read by software from the paper's tables and supplementary files (Rummagene). Names were converted to human gene symbols, whatever the organism studied; row order is not kept.

Column: GEPI-46-629-s005.xlsx-pickedSig_US_Regions_sigGS_noSN-Feature_Gene
Caption: and disease status at the 48,658 (out of a possible 78,250) ARIES CpGs and **1**  Supplementary information  Click here for additional data file
Genes (58): PBX2 ZBTB22 TRIM10 TRIM59 NAP1L4 ALDH2 DDAH2 CTRL TTC34 HLA-DRB1 PNMT KANSL1 CCDC88B FCRL3 TYK2 HLA-DOA MMEL1 TCF19 PHF1 PLCL2 H4C8 IKZF3 MED24 MFSD6 BTN3A2 DPEP3 LCAT HLA-DQA2 GPR25 RAVER1 DAXX RAPGEFL1 LY6G5B ARL17A NOTCH4 HLA-G ZKSCAN4 HLA-DQB2 CBX6 CASC3 IL12RB1 CPT1C NFKB1 TMPRSS13 ORMDL3 DHX16 HLA-DQB1 LRRC37A LRRC37A2 SLC12A4 IP6K3 GSDMB IRF5 AIF1 TXNDC11 PRXL2B LY6G5C TMEM163
